Gene lists read by software from the paper's tables and supplementary files (Rummagene). Names were converted to human gene symbols, whatever the organism studied; row order is not kept.

Genes (85): GABRB3, GRIA1, CUL3, PTEN, DYRK1A, TNRC6B, DIP2C, CTNND2, NRXN1, ILF2, NCKAP1, WDFY3, KAT2B, INTS6, UPF3B, KMT5B, GRIN2B, TAOK2, USP7, SRSF11, CNTN4, ASH1L, DEAF1, KATNAL2, BCKDK, PHF3, MAGEL2, ADNP, CNTNAP2, SCN2A, SRCAP, SHANK2, TRIO, RANBP17, PTCHD1, SCN9A, FOXP1, TBL1XR1, CACNA2D3, SLC6A1, CIC, USP15, KMT2C, KDM5B, SMARCC2, TBR1, MECP2, UBN2, IRF2BPL, CHD8, LEO1, TRIP12, MED13, ANK2, GIGYF2, CUX1, CACNA1D, CACNA1H, TCF20, ANKRD11, CHD2, ARID1B, MED13L, BAZ2B, DSCAM, MET, RELN, ERBIN, GRIP1, KDM6A, MBOAT7, ASXL3, POGZ, NLGN3, WAC, SPAST, BCL11A, SETD5, RIMS1, KMT2A, DDX3X, SHANK3, SYNGAP1, NAA15, MYT1L
Column: Table_2.xlsx-High-risk_genes-Table_S2_Detailed_description_of_regions_of_interest
Caption: et al. including well-established ASD loci with multiple lines of evidence (Pinto et al., **2**)  Click here for additional data file

Genes (1795): USP7, FLT1, IRAK1, CABP1, CNKSR2, KMT2D, PDS5A, RC3H1, CFH, BTK, ADAM22, FAT3, ACTN1, ZNF512B, ILF2, RALGAPB, HSP90AB1, CASKIN2, NRXN1, SFMBT2, EPAS1, CYLD, PPARGC1A, GABBR1, RPL5, WAS, SRPK2, CSF1R, PDGFRB, DLG1, VCL, MBD5, COPB1, RAB11FIP4, ICE1, NFIA, ANAPC7, ACTR3B, NR6A1, USP11, EPB41L4B, CUL5, RB1CC1, NR2C2, COPA, CDC42BPB, TBX18, SORT1, EWSR1, RUNX2, SEMA4C, ITGB8, INF2, ABL1, MYCBP2, BMPR1B, SRCAP, KIT, MTF2, PRKCE, PPP3CB, NCOA2, DCAF6, OPA1, COPS5, PRPF38B, FMNL1, LEMD3, SERPINC1, NKTR, KPNA1, TAF1, MUC5B, MORC2, SETD5, ZNF407, GCN1, COL6A1, ACTL6A, ATRN, MEST, KLC2, USP9X, BRWD1, ACTN2, CLCN5, SPTY2D1, KIF5A, PITPNM2, DGKZ, HIVEP2, CLK2, PRPF4, RAPGEF2, HUNK, SYVN1, TRPC4AP, NAV2, PKM, PLXNA4, INPP4A, KIF3A, JAKMIP1, SUFU, MEIS1, SMURF1, CAMTA1, BAG6, RALGPS1, NNT, USP32, CAD, WBP11, NMT1, RNF8, KIAA1549, PHF21A, DDX4, CYRIB, COPS3, DPP8, MCM6, FXR2, ETS2, BECN1, SFMBT1, PPP1R16B, FMNL2, CDH8, TIPARP, MDM4, CREBBP, ADAM17, ZMIZ1, PPM1G, EPC2, RACK1, CAMSAP3, SYCP2, SREBF2, AZIN1, GSK3B, PSMD1, NUP205, COL1A1, NF2, KIF13A, CDH9, NPEPPS, PTPRU, HNRNPU, CALD1, FNDC3A, CSNK1G1, LARP1, BAZ1A, CBX8, BNC2, POLR2A, AMBRA1, AGO3, RSF1, FBXO38, MDM2, RIF1, RYR2, JAK3, TM9SF4, SIK2, SMARCA4, SCN8A, DNM2, HPN, ILKAP, FHIP1B, FNBP4, DCAF5, RBM33, ZNF445, COPB2, PSMD12, SBNO1, IREB2, SAMD4B, ATN1, TBR1, LUC7L3, GAB3, PLXNC1, MEPCE, SYMPK, HEATR1, TLN2, RPS6KA5, ATP2C1, TNFAIP3, DOCK4, DCUN1D1, GGA1, KMT2B, AGPS, HIPK2, CAMSAP2, GABRB3, ADGRL2, GRIA2, ARID5B, TRIM28, ARPC2, PPP4R3A, SIM1, METTL16, FNIP1, CLSTN3, NCKAP1L, PAXIP1, ACHE, CLCN3, PACS1, CNTN4, ADGRB1, HNRNPM, MAPKAPK2, CIT, PRKAR2B, BICRA, NCOR2, RASGRF1, KAT6A, SESN3, ZNF292, EEF2, SFSWAP, ZEB2, APC2, CYFIP2, NRXN2, CHM, GLG1, ERC2, ARHGAP29, PRKAR1A, EXOC5, XRCC5, DGCR8, IQSEC1, RBBP5, CDK19, MAP3K5, JAKMIP2, FBXL20, UNC5A, AP3B2, PRKDC, COL11A2, DENND2B, HYOU1, UPF1, NLGN2, TLE3, TP53BP1, GPHN, GRHL3, NOL6, TASOR, EIF2B5, ARHGEF11, EYA3, RICTOR, EBF1, VCP, VPS13D, TFAP2B, NTRK2, FGFR2, CCNA2, AGPAT3, SLC12A5, ECE1, ZSWIM8, SLC6A8, COL4A6, WDTC1, ENAH, LGI1, ANKRD17, DHX9, FADS2, CHUK, FRY, TTC17, HDAC4, ZNF462, DNAJC7, SCUBE3, MED12L, ANKFY1, HNRNPH1, ZER1, FXR1, CTR9, NUP155, SF3B3, WWC3, ZNF609, GTPBP1, WDR33, SIK3, KMT2C, KANSL3, KCNH2, MYBL2, TSC2, SEC24C, PRKCD, PHF3, GABRG3, RORB, MACO1, STAT5B, RBM27, PAIP1, SART3, CDC5L, FASN, TCF4, ABTB3, COL12A1, PATZ1, NSD3, KIF4A, BRD4, UBE3A, ZC3H7B, ERBB4, SAFB, CFLAR, ZBTB44, USF3, ACVR2B, ZNF24, TLN1, ANKHD1, SENP2, CAPRIN1, PPP6R3, PTPN14, LRP2, GATAD2A, TRAF3, STK40, TNRC6B, RERE, PPP2R5D, SETDB1, NCOA5, CAMKV, ATP1A1, ZMIZ2, GMPS, PABPC1, NFATC3, CHD8, COLEC12, DHX36, CTCF, SP3, DGKA, NYAP1, CELF5, DROSHA, PRKCG, CBFA2T2, ANKRD13C, RAD54L2, SETD2, UHRF2, DLGAP1, SMG1, PSMD11, ITPR1, USP47, SPECC1L, ITSN1, ILF3, UBR3, LPCAT4, FAF2, NUFIP2, DSCAML1, HECTD2, SSH2, STRBP, CADPS2, ANO1, PCLO, F8, NONO, PLRG1, LRP6, INTS3, CUL2, ALDH1A1, UBA1, SMU1, AFF4, SH3KBP1, AGAP3, FBN1, QRICH1, ARIH1, TBL1XR1, VPS50, CACNA1I, MAST1, RSRC2, SF3A1, YEATS2, L1CAM, TENM1, SLTM, GRIK2, PPP6R1, PDS5B, RC3H2, CAMTA2, TMEM132D, PITPNM3, SENP5, TET3, SRRM1, GATAD2B, MAP3K4, CMTR1, MYBL1, ACACA, NTN4, TTBK1, PRDM16, MTMR4, CACNA1D, DNMT3B, MED14, CLASP1, TTBK2, HDAC7, PCNX1, AGAP2, MATR3, MAP2, TRAPPC8, GTF2IRD1, PPP2R5E, TDRD1, TENT4A, PTGS2, SVIL, KCNQ5, SALL1, RAPGEF5, GSK3A, PPP5C, NSD1, MYO18A, ZMYM4, CEP350, PIAS2, NOTCH1, TIAM1, RASA1, DDX42, HCFC1, HECTD1, ARGLU1, MAP4, NAA35, KDM4B, AP2A1, VPS35, GGT7, ATG2A, CNOT4, GTF2I, DKC1, ABCE1, CLIP3, EIF3A, TOP2A, SCAF1, ZRANB2, KIF21B, UPF2, MAPK14, ANGPT1, CELSR1, CDC23, MDN1, STAU1, CHD3, EIF3D, WDR5, FBLN5, DPF2, STRN4, WDR1, DVL3, SMG5, SRSF1, ACE2, RAPGEF1, WNK1, TPR, ANO8, PDZD2, LARP4B, PREP, PHF20L1, SLIT2, PABPC4, NDUFS2, KANSL1, TULP4, CCT5, HNRNPK, PNISR, PRKD2, TENT4B, AP1B1, RPS6KB1, SYNGAP1, GPATCH8, ATP2B2, ZNF608, GRIN2B, SCML2, WDR48, KAT7, ATAD2B, RPTOR, CENPI, CUL1, PTBP1, XRCC6, TRIM71, CPSF6, GMDS, ATRNL1, ACVR1B, DAZAP1, MARK4, CHD5, NPAS2, CHD9, PAFAH1B1, MTA1, ZFPM2, PI4KB, NF1, PELP1, MAGI1, POLD3, SMC2, TOMM70, FGD5, FAM169A, CLASP2, DDX21, FHIP2A, CDK12, DYRK1A, XPO5, SMARCC1, TENM4, COL27A1, RBMS1, CHD4, CREBRF, MAN1A2, HIRA, YAP1, PIK3AP1, ROCK2, YLPM1, AKT2, L3MBTL3, RAPGEF6, DOCK9, CSK, FMN2, BZW2, NCBP3, SFPQ, JMY, FAT4, NAV1, FCHO2, PABPC1L, LMNB2, CCT2, PAX6, SNX27, DYNC1H1, RBM26, MIDEAS, ATP1B1, MYH9, EP300, NSD2, ECPAS, USP33, TRAF2, RSPRY1, C2CD2L, ACSL4, MRTFB, KCNH4, TRIO, SSBP3, LIN54, ATXN2, DLC1, NXF1, SEMA3F, MLLT6, UBE4B, ITGA5, XAB2, SEMA6D, REPS1, FHOD3, TNRC18, EDC4, THBS1, GRIA3, SLC39A10, IGF2BP3, FBXO11, LRRC7, SERBP1, PPP1R9B, RXRB, KCNQ2, KIF5C, DLGAP3, SIPA1L3, ASB7, RPS6KA4, LRP1B, RRM1, MAP1A, PIAS3, RAB3GAP2, ZNF521, DMD, USP42, SYK, OCRL, MTF1, CSNK1G3, LEO1, ZNF800, ALG13, ERBB2, TNS3, INTS2, PAN3, CHD2, SNX2, CDKL5, PATL1, PHC3, PLK1, LRP1, CYTH1, DIDO1, MKLN1, NFKBIZ, MED13, AKT3, MAU2, EIF4A3, ERBIN, HNRNPUL2, MAP2K1, MGA, LRP8, NFE2L1, RBM25, PBRM1, SPAG9, KDM2A, ITCH, LRP5, NLK, THRB, SCN1A, SHANK3, CSNK2A1, MYEF2, PSMC6, ARHGAP35, INTS5, NCSTN, RBM6, ACIN1, PTPN4, ATP1A3, CPEB3, RFX4, CLOCK, MICAL3, MEF2D, DBF4, TRERF1, IL1RAPL1, ADGRL3, IPO9, CSNK1A1, YTHDC1, GIT1, SNRNP200, PTPRZ1, WAPL, FUS, MARK1, FRMD5, POGZ, ARID1A, GMEB2, USP1, AHCYL1, RASGRP2, CASK, DNAJC14, MAP2K4, SND1, DCC, TBK1, RBFOX2, RELN, SNRK, SPOP, SMARCD1, MAPK8IP2, GRM7, CHTOP, NRIP1, ZNF777, EIF3B, TLK1, SLIT1, PARP6, IPO7, SSRP1, TAF4, HNF1B, HDAC5, BCOR, EP400, ST18, NKAP, DENND4B, ATL1, DDX46, NAA25, NEURL4, DACH1, NUCLEOLIN, PHF19, PRRC2C, TNRC6C, VCAN, GTF3C2, CUX2, MORC4, RBM15B, KDM5A, ANKHD1-EIF4EBP3, UBXN7, ZFR, SUGP1, HDAC2, IPO5, PPFIA3, CDH11, ATP13A1, ASAP1, ACAP2, UBE3C, CMIP, RALGAPA1, INTS6L, SUPT6H, MAP3K1, ADGRL1, ARHGAP31, XPR1, TEX11, NOTCH2, MAP4K4, ZBTB17, FBN2, HELLS, CACTIN, API5, PPP1CB, PSMD13, PHF23, COL5A1, DLL1, NOS1, CTNNA2, EIF4A1, CPE, PACSIN1, APPBP2, ZMYND11, MED13L, TEX10, WDFY3, STAT3, CCDC22, WTAP, THSD7A, TENM3, DOT1L, ARID4B, PTPRC, DHX15, WDR43, SMC3, IGSF9B, LIN9, AGAP1, PDGFRA, PTBP2, RAD21, COG3, PDHA1, TOPBP1, ZNF629, MALT1, GOLGA3, POLA1, RFX7, SLC17A7, SPEN, NFATC2, EHMT1, CSNK1D, GABBR2, NR4A2, ABR, ZC3H13, SLC44A1, MCMBP, DCAF8, USP8, PUM2, CSMD3, POLR1A, MTOR, NCOA3, HMGCR, GON4L, GAB2, HOMER1, BSN, STAT5A, PTPRA, USP19, ROCK1, CACNA2D1, HELZ, PTPN12, CCAR1, ZBTB35, TXLNG, UNC79, TESK1, HECTD4, RAI1, ATP11B, AMMECR1L, OSBPL9, FNIP2, BRINP1, RAB11FIP3, NPR2, MTMR3, IL6ST, DCHS1, ARHGEF17, COPS2, SPEG, TAOK2, ITPKB, ATAD2, AGO4, MYRF, CKAP5, CELSR2, KDM6B, DPYSL5, ATRX, UBQLN4, ARHGEF3, SEMA6A, XPO6, PCF11, ANKS1B, ADAM23, SIPA1L2, RBM5, SF3B2, SUPT16H, DNAJC13, PPP4R1, UBE2O, TMEM63B, MAPKBP1, CHERP, BIRC6, TAB2, GNB1, ACTN4, DPYSL2, PIAS4, EFEMP1, VAV1, MDGA2, USP24, SS18, CYFIP1, GLS, ATXN2L, NEDD4L, SMG7, SRSF11, DLGAP4, SLMAP, SNW1, SRP54, ZC3H11A, CCNK, CADM1, RBM17, DLG5, BLNK, HSPA14, CASKIN1, MAST3, GTF3C1, SRCIN1, CCNC, SRGAP3, PRRC2B, NUMA1, PRICKLE1, PA2G4, MAP3K7, RBM15, RNF111, TAF5, RPL7, RANBP3, EHBP1, ELMO1, SEMA4D, STXBP5L, UBA2, PIAS1, TRIM46, ANKIB1, CAMK1D, GNL1, CCNT1, ATP7A, ZNF423, INTS13, BAZ2B, ACVR2A, PRKCB, UBQLN1, ASAP2, RLIM, ATP13A3, LNPEP, KIF26B, ACTR2, KSR2, NUP85, PLXNA2, CRTC2, AKAP6, GRID2, GRAMD4, ASXL3, WNK3, KLHL2, SEC24B, GTPBP4, PRMT1, MAPKAP1, COL2A1, FRMPD4, PHF12, ESRP1, DPYSL3, EIF4B, KIF2A, UBN2, TBX5, CIC, SCAI, USP48, ZZZ3, DAAM2, ARCN1, CORO1C, EPHA4, TRIM39, NELL2, NDST1, SIN3B, GRIN2A, SNRNP70, PDE10A, PAK5, BRSK1, MAOA, AUTS2, CUX1, DHX30, PHF1, CSDE1, CSE1L, GRIK3, RNF220, ANKRD28, PRPF38A, SRPRA, NCDN, USF2, LYST, BCAS3, HIPK1, SAP130, ZBTB4, ARHGAP6, PCGF5, XPOT, SPTAN1, COP1, TRRAP, PIK3R1, TM9SF3, EMSY, NCOR1, EIF4G1, FAM135B, DSCAM, RFX1, MORC3, ELL2, CHD1, HNRNPUL1, SENP6, ARHGEF6, DNAJC6, CCT4, ABCF2, CSNK2A2, GOLGA2, TRAF6, TET1, WDR37, MAP3K2, IGF2BP1, ZDHHC17, MTMR12, NFASC, TMEM131L, AFTPH, RANBP9, TRIM8, IPO11, STAG2, MYH11, ST7, PLCL2, WIZ, RPL3, RYR3, BRD2, ABCB7, ATF7IP, RNF40, SP1, ZFC3H1, ETF1, CTNND1, MITF, ZNF827, PROX1, DOCK2, ANKRD52, ATP5F1B, DDX23, PRPF3, SLC6A1, PRKCH, PCIF1, BAZ2A, XRN1, DST, ARHGAP26, NBEA, DIP2B, GANAB, PPRC1, SHOC2, ZNFX1, PRPF19, ARID2, FOXJ2, ARHGAP21, ZZEF1, KDM3B, GRIN2D, STXBP5, NRP1, MAML2, PPFIA1, YTHDF2, ADCY2, TRIP12, BRD1, INO80, FURIN, MYO5A, MOV10, TTC7B, HNRNPA3, ANK3, HDLBP, RBM22, ZC3H12C, MET, NFKB1, KDM7A, RASGRF2, KIF1B, COL5A2, FUBP1, ISY1, RNF17, CACNA1G, DNAJC11, PTK2, DAB2IP, USP34, CCT6A, FBXO21, TFCP2L1, SGIP1, TLK2, PIK3CD, ZC3H18, ZMYND8, DIP2C, DDB1, PHF2, CCT3, SOS1, PPP2R5C, ZNF217, FUT8, DPP10, TNPO2, INTS6, IVNS1ABP, ARHGEF2, TAF3, SRSF7, EIF4ENIF1, U2AF2, ATP2B1, YME1L1, SOX30, COL3A1, HDAC9, PRKG1, COPS4, TRPS1, GGNBP2, CAMK2G, SOX5, PRRC2A, HIVEP1, CACNA2D2, MACF1, SCN3A, SIK1, COPG1, MBTD1, FZR1, DDX5, DOP1A, MSN, CNOT2, NR2E1, LTBP3, RCOR1, NHS, HP1BP3, SOS2, TRPC5, CUL4A, DOCK3, RREB1, SF3A3, MYO16, BCR, AFF2, PSEN1, GAPVD1, RNF31, WDR7, FMC1-LUC7L2, CRY2, PRDM2, APC, PTPN11, TRAM2, ZNF644, EGFR, ATP2A2, CNOT3, KIF11, SON, TCF20, SCN5A, BAZ1B, AAK1, B4GALT6, KLHDC3, TOP1, KDM1A, MECOM, LYN, CARD11, STIP1, CACNA1E, EXT1, KMT5B, VCPIP1, ABCA2, RNF38, AP1G1, ZYG11B, DNM1, TSC1, ANKRD11, NFAT5, INCENP, FCHSD2, MYH10, ASH2L, SCAF8, XPO4, TAOK3, E2F8, LEPR, ACTR3, JAG1, MAP1B, AR, NRF1, DNMT1, DLG3, PSME4, RLF, NCKAP1, PPP1R10, LAMC1, PHC1, BRAF, SIPA1L1, KIF23, MLLT3, CIZ1, IGSF1, FYN, FNDC3B, CNTN1, DHX40, ACAN, UBR2, PSMC2, R3HDM2, HNRNPH3, ZNF638, MTM1, IGF2R, RAE1, TTYH1, NPLOC4, QSER1, PTPN6, ATP5F1A, TCERG1, ATG16L1, COL1A2, KDM6A, MDGA1, NIPBL, SMURF2, DDX3X, B4GALT5, ZC3H7A, FBXW7, RABGAP1, RUVBL1, NFIB, SF3B1, RELA, SPTBN2, SUPT5H, MARK2, CARM1, ZFHX4, MTCL2, COL4A1, KCNMA1, HOOK3, NAV3, ATP8A1, DDX6, RFX3, CLTC, TANC2, ROBO2, MYO9B, PHEX, ADAM10, CAND1, WARS1, TENM2, PTPN2, NCOA6, PDZD8, ZNF236, DENND5B, SOX6, DPP9, NEO1, TIAL1, FGD6, DCTN2, NUP98, PSMC1, KMT2E, NFKB2, ARID4A, RDX, MOSPD2, RB1, ATP11C, ZMYM3, PHIP, SENP1, DMXL2, PKN2, CDK16, HECW1, SLC12A2, TEK, RANBP2, SGTB, GTF2H1, SATB2, RARB, PLXNB2, ZFHX3, BMS1, RPRD2, TUT7, LARP4, SCFD1, TM9SF2, TNIK, CTDSPL2, THRAP3, SAFB2, LTBP4, UTP14A, PPP3CA, USP15, DLG4, TXLNA, REV3L, PSMA3, ZNRF3, LBR, FOXP1, CNOT1, BRWD3, CPSF7, TKTL1, ETV1, RIMS2, OGDH, SAMTOR, FLNA, CNNM2, C3, DSP, NAA15, PKD2, SMARCA1, NAP1L1, JADE2, AFF3, RBM39, SYNCRIP, BOD1L1, FLT4, MAPK8IP3, PTCH1, TNFSF12, RELCH, FAF1, CPEB1, PTPRT, ADAMTS6, RBBP6, TAOK1, ANKRD12, PIK3CA, KIAA0232, AP2A2, MIER3, MSI1, YBX1, PTPRD, FLNC, ATAD5, MED1, BRPF3, ARFGEF1, BMPR2, MAML1, PRPF8, TRIM24, RORC, LATS1, FAM193A, RUSC2, HGF, KDM4A, ZNF280C, KDM2B, ADD2, ACLY, SHANK2, MYH14, SKP2, MEN1, ANK1, CPEB4, LGR4, ATP6V1B2, SCN2A, NRXN3, EVL, LIMCH1, JMJD1C, TUT4, CNOT11, NUP214, DMXL1, ARMC8, KLHDC10, HNRNPR, GLI2, LMNA, EML1, SETBP1, SPAST, KMT2A, RPGR, GRHL2, EZH2, MLLT1, CXXC1, ARHGAP44, LIMK1, CNOT10, FAM120A, MTSS1, KAT6B, DAAM1, DDX1, HERC2, ZRSR2, ZC3H14, PLCG2, CACNA1C, USP25, IQGAP1, ARHGAP17, SMARCAD1, INPP4B, SAMD4A, TNPO1, PIK3CB, SUGP2, PORCN, PAXBP1, JARID2, TBL1X, PLXND1, U2SURP, TPP2, BCAR1, XPO7, AP3B1, KCNH3, UBAP2L, BAHD1, HERC1, FOXP2, PLXNA1, PKD1, SIN3A, EPC1, PPP1R12A, SMC1A, PRDM10, AFDN, AGO1, WDR44, MINK1, ESPL1, PHF8, HUWE1, MLLT10, SOCS7, THOC2, CTNNB1, ADGRB3, OPHN1, PCSK2, KAT2B, CASZ1, ADGRF5, HIP1, CS, GRK2, CACNA2D3, FRMD4A, UNK, HERC4, WAC, EIF4G3, KIF1A, ELOA, TOP2B, AGO2, FCHO1, OSBP, ZC3H4, OSBPL6, CHD6, CPEB2, MFN2, HDAC6, MGAT5, ZRANB1, ADAMTS2, EEF1G, GRIA1, AHR, PRP4K, PSMD3, BCL9L, CCZ1, ASTN1, CHAF1A, CELSR3, HCFC2, PRPF39, CAMK2A, PTPRF, ANK2, BTAF1, RMC1, HAS2, PAPOLA, ESCO1, TRAPPC10, NAP1L4, SETD1A, MYT1L, TNRC6A, SMARCE1, RUNX1T1, AHDC1, JAG2, SENP3, ADGRB2, EIF4A2, TNFSF12-TNFSF13, ZNF618, NOL4, OTUD4, SHROOM4, ABCD3, NCOA1, DICER1, UBR4, XPO1, MARF1, MAP4K1, DAPK1, GRIPAP1, CBLL1, LONP1, RAF1, ATP6V0A1, SLC4A2, YTHDC2, RTF1, EBF3, DDX39B, GDA, RPS6KA3, PTPRM, KBTBD2, NRG2, SMCHD1, ARFGEF2, PSMD2, PREX1, KHDC4, WDR26, SMG6, COL11A1, CLUH, STK39, COL4A5, NUP153, GNL3L, CCDC88A, HSPA4, INO80D, AP2M1, MEIS2, AP2B1, BRPF1, SMARCA5, SLC4A8, MAP3K12, UBR5, CYBB, SMARCC2, NRBP1, NKD1, RET, MEGF10, SLIT3, SEC61A1, DDR2, ATP8B2, EED, CDC42BPA, HECW2, ETV5, HSPA8, SPTB, CLSPN, PLK2, EFTUD2, BRINP2, STXBP1, MAP3K3, PRR12, GLYR1, ARHGEF12, USP5, IKBKB, FRYL, RUVBL2, JAK1, RBPJ, KPNA4, DIAPH2, ADNP, SCAF11, CLIP2, ISY1-RAB43, RBM10, KHSRP, ING3, SLC4A4, JADE3, SHANK1, MYT1, NCBP1, PUM1, ARID1B, CACNA1A, ATP9A, SART1, AHCTF1, CACNB1, ATP2B3, PACS2, MYO9A, MAPK8IP1, SUZ12, AQR, PPFIA2, LENG8, SF1, PRMT5, MED12, SMARCB1, PPAT, PSPC1, TPX2, CSTF3, RPL4, ETV6, UBN1, DOCK11, HTT, CTNND2, EPHB1, USP37, TMEM131, DCAF15, SALL4, ASXL2, TLE4, TRIM33, GIGYF2, GLI3, KALRN, MAK16, UBTF, CUL4B, SCAF4, DEPDC5, LCK, ADCY1, SMARCA2, OGT, EPHB2, REV1, RAD51, SRSF6, FBXW11, BICRAL, EPB41L2, UFD1, FERMT2, VIRMA, LRRC41, RIC8B, TJP1, TOX3, CELF1, UBP1, CDC73, UNC13A, CHD7, ASH1L, IKZF3, CELF2, GNAS, DENND5A, ZDHHC5, STAT1, LMTK2, KDM5C, SLC6A3, WEE1, SPTBN1, HMBOX1, KPNB1, STAG1, BPTF, PLEKHA5
Column: Table_2.xlsx-LoF-intolerant_genes-Table_S2_Detailed_description_of_regions_of_interest
Caption: et al. including well-established ASD loci with multiple lines of evidence (Pinto et al., **2**)  Click here for additional data file

Genes (5): PTPRT, RIMS2, FRMD4A, CCZ1, HSPA14
Column: fgene-09-00665.nxml--Gene
Caption: partially duplicated gene in genes intolerant of LoF variants was summarized in Tables 1, **3**  Novel candidate genes intersected by rare CNVs in this studyRIMS2PTPRTFRMD4AHSPA14CCZ1

Genes (24): ITGB8, BCR, PCLO, ACTR3B, SSBP3, ANKFY1, ASXL2, LEPR, DOCK4, CAMK1D, EIF4A2, INO80D, TULP4, ATP11B, FXR1, DMXL2, COLEC12, DNAJC6, GLS, OSBPL6, EPC2, SPEN, USP8, RIMS2
Column: Table_3.xlsx-Sheet1-Table_S3_LoF-intolerant_genes_intersected_by_potentially_disruptive_gain_events_in_the_ASD_cohort
Caption: partially duplicated gene in genes intolerant of LoF variants was summarized in Tables 1, **3**  Click here for additional data file

Paper: PMC6305546
